Gene lists read by software from the paper's tables and supplementary files (Rummagene). Names were converted to human gene symbols, whatever the organism studied; row order is not kept.

Genes (13): ACSF2, ACSL4, CXCL2, DUOX2, HIF1A, IL6, MT1G, MUC1, NCF2, NOS2, PTGS2, SLC2A12, SLC7A11
Column: etm-27-02-12378.nxml-Table_III-Gene_symbol

Paper: PMC10809353
